Source: Rummagene, which extracts columns of genes from supplementary tables. Genes are given as human symbols even where the study used another organism, and not in the table's order.

Genes (12): CLEC5A, ZNF594, GPHN, FOXP3, SIGLEC10, NIBAN1, KCNK10, PAQR5, CD1D, LATS2, MDFIC, TRPM7
Column: 13008_2025_Article_177.nxml-Table_2-GENE

Paper: PMC12825252
